Paper: PMC11238209
Source: Rummagene, which extracts columns of genes from supplementary tables. Genes are given as human symbols even where the study used another organism, and not in the table's order.

Column: ao4c03796.nxml-Table_2-ensemble_ID
Genes (13): SMAD3 IL23R SERPINE1 CCN2 TGFB2 IL6 MMP2 IL13 TGFB1 IL4R FGF2 AKT2 ACTA2

Column: ao4c03796.nxml-Table_2-genes
Genes (10): SERPINE1 TGFB2 CCN2 TGFB1 MMP2 KDR IL6 IL13 COL1A1 FGF2

Column: ao4c03796_si_004.xlsx-Sheet1-GSE2052
Genes (134): CST6 SLCO1A2 ROBO4 IRF1 SEMA5A KCNN2 GPR4 BMP2 CDH13 CPB2 HEY1 GATA3 GPM6A CAV2 OASL HECW2 VIP DKK2 IDO1 CLIC3 PLLP MATN3 PTPRB ARHGEF4 QKI ADIRF LIFR CD36 CLDN5 DENND3 STXBP6 C1QB KIAA0040 PTPN21 ITPKC IL20RA RAMP2 KL EMCN AK5 CYP3A43 TMSB15A WNT7A ANXA3 CLEC1A ANOS1 SLCO2A1 PCDH1 ETV5 S1PR1 IL33R CCK CAVIN2 AGER DMC1 NKG7 SCMH1 ABCA3 TMEM204 SERPINE1 CRTAC1 KCNK3 ADGRE3 HAVCR1 TNNC1 SEC14L1 NHERF2 FGG LRRC32 SLC1A1 P3H2 DAPK2 TIE1 NEDD9 CSF3 RERGL EDNRB GATA6 SLC39A8 FBLN5 SH3GL2 CCDC68 ARHGAP6 ZBTB16 GRAMD2A GHRL TMEM100 ESM1 SERTAD1 CDH5 PTPN5 EPAS1 LAMC3 RGS16 CA4 SMAD6 ACVRL1 EDN1 CAV1 OTULINL CLEC3B PALM2AKAP2 MARCO CLIC5 PCDH12 EMP2 SH2D3C PRX SPTBN1 HSD17B6 OLFML2A CGN ACADL GZMA SBDS SLIT2 CXCL2 NRGN VIPR1 NEBL SEMA3G JCAD TEK INMT FGFBP2 VEGFC CHI3L2 CAV3 CSRNP1 TARP MME IL1A SEMA3E PLK3

Column: ao4c03796_si_004.xlsx-Sheet1-Unnamed_2
Genes (124): SLC2A11 FBN1 PGF MAGED4B SNAP25 SPP1 C4BPB COMP SFRP1 CYTL1 TWIST1 KRT6A GRHL3 SERPINA5 ALDH3A1 ANLN MUC5B CABYR FAT1 SLC38A3 SYT8 TTYH1 ITGA7 CLEC3A GRHL1 ASPN CCNA2 TMEM45A PLVAP KCNN4 SERPINB2 PCSK2 H2AC8 KDM5D ZKSCAN7 CFI CLDN1 CXCL6 PCSK1 PNOC CFB COL15A1 VPREB3 PLA2G2A DOK5 CYP24A1 MZB1 CR2 IL13RA2 BMP4 SERPINB5 TGFB3 ENC1 TMEM158 RARRES1 MEOX1 HES4 TUBB3 GASK1B BPIFB1 LGR4 FKBP10 CRABP1 TDO2 CDKN3 CRIPTO MMP7 PLA2G7 SP4 SLC1A4 ELOVL4 ST6GAL1 CPXM1 COL7A1 CYP1B1 PBLD TRIM2 CXCL14 DSC3 PLEKHA4 LGI2 POSTN HAAO UGT1A9 IGF1 DDX3Y TUBB2A RRM2 GGT5 TP63 ALDH1A3 SLN GAPDHS DCLK1 SYNPO2 TNFRSF17 TPBG EPHA3 MRPL2 SCRG1 UCP1 CA3 CRLF1 SCG5 PPBP SULF1 FSTL1 CHRDL2 COL9A3 CPNE5 UBE2C GPR87 SPRR1A CEMIP SPRR1B EIF1AY BDKRB2 CP BACE2 LGALS7 FHL2 CKMT1B PLA2G4A FMO1

Column: ao4c03796_si_005.xlsx-Sheet1-GSE24206
Genes (391): NFKBIZ LILRA3 MT-ND6 DEFA4 LIN7A VNN2 TLR4 PEBP4 PLA2G1B CMTM2 ALKAL2 CBS CR1 MT1X GPR84 PI3 IRS2 CHI3L2 S1PR1 FOSL2 IL6 HMGCS1 HOPX IL33R SMCHD1 FMO5 NAIP INSIG1 STC2 GPR183 ADRA1A ARHGAP26 MAMLD1 MT2A ADM RASGEF1B S100A9 TLNRD1 CCL2 RC3H1 TDRD9 LRRC32 SLC25A37 USP53 SELL ADAMTS1 SLCO4C1 GKN2 CECR2 ZBTB16 KLF15 LMNB1 CSF3R VNN1 SDR16C5 NEDD9 SPIDR ADGRE2 MFSD2A SUB1 IL18R1 SLC1A1 KLF9 THBS1 GLT1D1 NLRP3 AFF3 PIGA MT1F TMTC1 FFAR2 BCL10 KDM7A HELZ TOP1 RGS18 CEMIP2 GRIA1 NFE2 RND1 FMNL2 HIF3A SOCS2 IER2 SGMS2 IL1R2 CCK NUDT16 DUSP5 CSRNP1 CPB2 MGAM DSEL ANKRD12 CD69 MFAP5 CYP4F3 PKHD1L1 CD274 DLC1 BTNL9 SLC6A14 FUS S100A12 GPM6A PTPRG TNFRSF11B MT1H IDI1 EGR3 LIFR RAPGEF5 SEC14L1 PELI1 ST6GALNAC3 ITGA10 CLEC4E CAVIN2 IER3 ARHGAP6 CLEC4D CCN4 ARC SLC6A4 MT1M MGAT4A TMEM97 SOX7 ABHD5 H2BC11 KLF6 CCDC85A LDLR PROK2 INO80D CSF3 ARG1 HBEGF ADAMTS9 AASS MACROD2 ACSL1 SPTSSA GPIHBP1 SLC2A3 PHACTR2 SIK1 ADRB1 IL1B ANGPTL1 ADORA3 WTAP PMAIP1 CYTIP XYLT1 AREG SERPINE1 CD300LG OSM ADAMTS8 PADI4 TXNRD1 KLF4 RIPOR2 USP9X ORM1 MMP8 TTN CYP3A5 NCOA3 FAM107A SIGLEC10 PTPN12 DUSP1 STXBP6 NABP1 STK17B MORF4L2 RNASE2 NAMPT HHIP OLFM4 MATN3 FLT1 SRGN CEBPD SCN7A TMEFF2 ADGRG3 GFPT2 FKBP5 SLIT2 NID1 NPC1 CCL20 AOX1 BCL6 C11orf96 RGL4 EGR1 FPR1 CXCL3 FGL1 BMX MAOA TACC2 GCA MAFF APOA2 PFKFB3 BTG1 SSH2 GRB10 SLC19A2 NECAB1 MAP3K8 TGFBR3 CD163 RGS1 SYTL3 RGS16 PHC2 MXD1 ARHGEF40 IFNGR1 CRISP3 EMP1 CXCR4 SERPINA3 ETS2 HIPK3 CCBE1 SAMD5 JUN CXCR2 AGER PDGFRA NUP58 NFIL3 STRAP ORM2 FPR2 SLC39A8 THAP2 GALNT15 MYLIP CLDN18 LAMA2 RNF144B CCN5 SOD2 SLCO4A1 TBXAS1 ALOX15B MGST1 SAMSN1 EPB41L5 BDNF NR4A3 ATF3 SAP30 OTULINL SVEP1 TNFAIP3 RGPD2 IRAK3 SYTL5 RASD1 HMOX1 ZNF331 AGTR1 CRISPLD2 APOBEC3A_B MMP25 FAM76B ACADL EDNRB TFPI MT1HL1 CH25H TBX5 GADD45B SEC14L4 CYCS PHACTR1 TIMP3 PSAT1 CCDC71L CLASP1 SLC7A11 TNFRSF10D FOS WWC2 BRAF TRIB1 TRA2B FCN3 HSPA1L S100A8 CARMIL1 EREG RORA LCP2 LMCD1 CXCL2 GPM6B CRTAC1 PDE4D DEFA1B IFRD1 MCL1 HSPA1B PTX3 IL1RAP CLEC2B ZFAND5 HSD17B6 SRPX2 OLAH STX3 ZNF385B ETS1 PDE4B NR4A2 PAPSS2 EIF1 ETNK1 KLF2 VGLL3 HMBOX1 LSS HAL CDH13 CA4 ERN1 CTH PTPRB PIP5K1B PTGS2 CASS4 BOD1L1 YME1L1 TMEM71 MYC FCAR ERRFI1 SOCS3 IRAK2 TIMP4 CCNL1 B2M PFKFB2 GPX3 AKAP12 CLDN5 VSIR SRPX YOD1 GPR4 P2RY1 PGC PRR16 IL18RAP PRELP TUBB1 RXFP1 CD44 FIBIN RGS2 IP6K3 ZFP36 CD177 ITPRIP LYVE1 LEAP2 SULT1B1 STX11 STC1 JAK1 SLC26A2 DGAT2 CXCL8 BTNL8 MT1E MT1G SLC2A14 CA3 CCDC141 APOLD1 TLR2 FOSB

Column: ao4c03796_si_005.xlsx-Sheet1-Unnamed_2
Genes (582): TOGARAM2 CXCL13 TNFSF10 CTSK PTGFRN CLCA2 TFAP2A GALNT6 AGRN SPATA17 FHL2 CP PRTFDC1 THBS2 PTPRZ1 DNAI1 CD74 KRT6A VSIG1 IGLL5 ADTRP MUC5B TYMS NFIX CFH WFDC2 AGBL2 SPAG6 CYP2F1 SLFN13 SCGB3A1 CCDC74B MMP7 PHLDB3 VILL MS4A2 SSPN NELL2 ALDH1A3 CPXM2 TMEM178A SFRP4 SCARA3 C6orf118 FFAR4 IL33 ZNF260 GXYLT2 TMEM176A DRC11 ITIH5 SLC4A11 KLHL13 COL8A2 GOPC KIF26B CXCL5 DIRAS3 LRRN1 TNFRSF21 GSTA1 C2orf68 DCAF7 SOX4 ZFP90 PGM2L1 KRT15 RSPH9 CXXC5 OGN CFHR1 FAM162B STEAP3 UBD XPO1 CCL19 TRIM29 FGF14 CXCL11 MSLN PKIB RPGRIP1L ADAMTSL4 SPP1 UCP2 IGFBP4 RBP4 FAM185A TDO2 TLR7 LY6E NEK5 PLPP2 TRIM59 NUP210 GPR87 SOS1 RTP4 NAP1L3 NALCN LY75 CIMAP1B LDLRAD4 HLA-DRB4 MEOX2 CDH3 ZBBX BCHE LTBP2 PCOLCE2 HSPA4L FHOD3 S100A2 LRIG2 MFAP2 RRM2 IFI44L ECM2 MAP3K19 NTN1 NREP SORBS2 CFAP276 MSH2 TP63 PLA2G7 MARCO HMCN1 NHLRC3 TM7SF3 SNTN NFASC ITGB4 MGP RABL2A RAB7B EFHC2 UGT1A6 CCDC17 MORN2 CCDC146 TSPAN8 MMP10 DYDC2 FOXA1 RGS4 ITGBL1 CTSE CD207 AKAP14 GSN TSPAN1 GPNMB C7orf57 SERPINI2 COL15A1 TMEM232 CX3CR1 RGS13 MDH1B VASH1 FANK1 BCL11A LRRC17 KRT5 SCGB2A1 VWA1 FZD3 PSD3 CCDC78 KCNMA1 ACE CFAP53 CEP41 ZNF573 ZNF518A COL1A2 BPIFB1 KCNJ16 CCDC170 COL1A1 DOK5 CCND1 CKAP2 KRT14 DNAI3 LTBP1 ZMAT3 AQP3 ALDH3A1 MEOX1 GMDS CRACD HTR2B TSPAN11 LTBP3 KCNN3 TRMT13 MZB1 ZNF84 ANK2 GABRP PLXDC1 FMO3 SDK2 ITGA9 NME5 PLPPR4 SLAMF7 RASSF6 RBM43 WNK1 TMEM35A MMP16 TMEM63A ECRG4 DNAAF4 CTHRC1 SLC4A4 CLXN FGFR3 CFAP70 SPATS2L RSPH3 TRIM14 REEP1 MSMB IGF1 TEKT1 GUCY1A1 ADA2 HOXC6 MDK DCSTAMP TMEM231 PRKAA2 ZNF302 HS3ST1 CFAP300 IKZF2 FGG RGS5 CDHR3 IFT172 PGM5 GZMA COL5A1 DNAJC12 ACTA2 COL10A1 HTRA1 MOXD1 TEX9 SLC6A1 IFI44 MNS1 ECHDC2 TRIM2 DYNLT2B DPYSL3 CD24 CNTN3 ERP27 APLNR PPDPF FRZB ZNF585A NSUN6 GNAL PDE7B GPX8 DNAI4 IGFBP2 SLC44A4 DZIP3 PROM1 PIEZO2 NBL1 TMEM45A PAX9 TRIM68 PLAC9 NRP2 EPB41L1 CSRNP3 CCDC34 FBXO15 FBLN2 TGFB2 LRRC34 SERPIND1 OSBPL6 PCDH7 NTRK2 CAPS PDE1A SPATA18 L3MBTL1 CFB BBLN CRIP1 BTC DNAAF10 TCF7L2 MXRA5 TMPRSS4 SLITRK6 EVL ST6GALNAC1 ADAM12 CCL18 ITLN1 CFAP95 ITGB8 DNAI2 ZNF827 LCN2 SCGB1A1 CIMIP1 CYGB PRSS2 RPS4Y1 CBR4 C1QTNF7 MTA1 KCNJ5 APOC1 NUDT3 RSPH1 PPBP ZNF521 ABCA13 COXFA4L3 ENPP5 DLEC1 ROPN1L HS6ST2 IL13RA2 C1orf54 FABP6 ANLN MS4A1 PTCHD1 MYH11 TMEM17 DNM1 ARID1A TRIL PROM2 ROBO1 MASP1 ABCC3 CLDN1 SLC27A2 SIX1 COL14A1 CHST9 LOC102724250 DSC3 BMPR1B GOLM1 MMP1 RYR1 SPEF2 DYNLRB2 EPHA3 PNMA8A GZMK THY1 SCG5 CTSD DNAH9 CCDC80 ZMYND10 GGTA1 LRRC46 TMEM190 GRAMD2B SAXO2 PNPLA6 ANTXR1 LGALS7B EYA4 TRAK1 HLA-DQB2 FERMT1 ENC1 CDCA7 MS4A14 KCTD1 MYOCD CXCL10 CPE CFAP157 CYP4X1 GREM1 CBLN4 MMP12 C6 ARMC3 FDXR FRMD6 TRIM36 SMIM10L2A FABP4 UGT1A3 LGALS3BP ITGA2 RNF150 DNALI1 CFAP52 PTGDS VCAM1 POU2AF1 TTC29 PDLIM4 SULT1C2 ABCC5 AQP5 ZNF711 CXCL14 CFAP251 SANBR CFAP100 PLEKHS1 SOX2 EYA2 MACC1 IGDCC4 ZNF618 ISLR PTPN13 CAPSL DST EPHX1 COL3A1 SPATA20 CCL5 TREM2 PRSS12 TNNI2 ANO1 SLC4A8 VSNL1 SDC1 MORN5 CFAP43 ASPN DNAI7 NTS CYP24A1 ZNF785 WDR38 SFRP2 PRDM6 ROBO2 MS4A8 MUC16 PIERCE1 SPA17 EFNA5 CFAP126 LGR4 UPK3B FNDC1 TPPP3 DIO2 GRHL1 ZNF862 GLT8D2 FRAS1 SPAG17 LOXL1 HOATZ IL17RD ERICH3 CAPS2 CDC14B CHI3L1 DRC9 COMP TF DPT BHLHE41 CTSB BBOF1 CEP55 TOP2A CFAP96 UGT1A1 SERPINB3 FYB2 GABBR2 ZBED8 TOP6BL CATSPERD CETN2 USP9Y MYB FAM81B ISYNA1 CD4 TNFRSF19 DCLK1 UBXN10 ANKRD18A HLA-DOA SPMIP6 PCDHB14 TSGA10 BHLHE22 C12orf75 PRRX1 CAPN13 MUC20 SULF1 NR1H3 SYTL1 FAM13C MUC4 TRIP13 KRT17 ITGAL CFAP184 AHNAK2 ODAD1 SCN4B LAMP5 BICC1 DAAM1 CIMAP3 SYNPO2 CEP126 CXCL12 CIRBP CYP2S1 PLN CLU FAM216B ITGA4 SERTAD4 TSHZ2 FCER1A KDM5D IGK EFHC1 SUSD4 CXCL6 CFAP263 STIMATE-MUSTN1 GPX7 CRISPLD1 SERPINB5 NDNF SLC47A1 RSPH10B2 SLC35A3 KCND3 TMEM176B VTCN1 CHIT1 SLC28A3 MLIP EFHB ENAH FBP1 MICOS10-NBL1 VWA3B NAPEPLD POSTN PTPRO MINK1 SORD PAMR1 CLIC6 PRG4 TTC8 SERPINE2 CD1E XAF1 DNAH12 NHS

Column: ao4c03796_si_006.xlsx-Sheet1-Unnamed_1
Genes (43): BPIFB1 TP63 MUC5B TRIM2 DOK5 DSC3 SERPINB5 ALDH3A1 ANLN PPBP KDM5D CLDN1 MMP7 GRHL1 TGFB2 SULF1 SYNPO2 DCLK1 IGF1 CP RRM2 POSTN KRT6A CXCL6 COL15A1 PLA2G7 GPR87 MZB1 ENC1 SCG5 TDO2 ASPN IL13RA2 ALDH1A3 MEOX1 COMP SPP1 CYP24A1 LGR4 CFB EPHA3 TMEM45A FHL2
